Paper: PMC5821898
Gene lists read by software from the paper's tables and supplementary files (Rummagene). Names were converted to human gene symbols, whatever the organism studied; row order is not kept.

Column: main.nxml--Class
Caption: significant changes in expression between either early or late PD cases compared from controls (**Table 2**)  Results of Changes in Expression of HDACs in the SNpc of Control and PD casesIHDAC2HDAC3HDAC8IIaHDAC5HDAC7HDAC9IIbHDAC10IIISIRT2
Genes (8): SIRT2, HDAC3, HDAC5, HDAC9, HDAC7, HDAC10, HDAC2, HDAC8
